Paper: PMC4532196
Source: Rummagene, which extracts columns of genes from supplementary tables. Genes are given as human symbols even where the study used another organism, and not in the table's order.

Column: ijo-47-03-1084.nxml--GENE
Caption: cDNA Synthesis kit (Thermo Fisher Scientific Inc., Waltham, MA, USA). All the primer sequences (**Table I**)  The PCR primersACTBVDRPDIA3CYP24A1CYP24SVCYP2R1CYP27B1
Genes (6): ACTB, CYP24A1, CYP27B1, CYP2R1, PDIA3, VDR
